Paper: PMC11174676
Source: Rummagene, which extracts columns of genes from supplementary tables. Genes are given as human symbols even where the study used another organism, and not in the table's order.

Column: nutrients-16-01618.nxml-Table_2-Child_Sex_and_Age
Genes (5): ATP5PF, F2, F7, F9, F12
